Paper: PMC6836529
Source: Rummagene, which extracts columns of genes from supplementary tables. Genes are given as human symbols even where the study used another organism, and not in the table's order.

Column: 12885_2019_6180_MOESM4_ESM.xlsx-TC08001627_hg_1-CCAT1-Unnamed_1
Caption: overlap between the mRNA targets of the selected lncRNAs (Fig. 5 , Additional file **4**)  Additional file 4 : Table S3. lncRNA-mRNA co-expression network data, GO analysis
Genes (96): AARS1, ABCA8, ADAMDEC1, ADAMTSL1, ADCY5, ADH1A, ADH1B, ADH1C, AFF3, ANK2, ANLN, AQP8, ARHGAP20, ATAD2, ATIC, C7, CA1, CA2, CACNA1A, CCT7, CDH19, CDKN2B, CHGA, CHP2, CKAP5, CMBL, CMSS1, CUBN, DDIAS, DIAPH3, EDN3, GTF2IRD1, GUCA2A, GUCA2B, HJURP, HSPD1, IPO7, KIAA1549, LMBR1, MACC1, MAMDC2, MELK, MPND, MS4A12, MT1F, MT1H, MTHFD1L, MUSK, MYC, NAT10, NCAPG, NDRG2, NFE2L3, NHERF4, NIP7, NRXN1, NUP205, PAICS, PBXIP1, PCSK5, PLCE1, PLS3, PPA1, PPAT, PRKDC, PSAT1, PTDSS1, PYY, RCC1, RCN1, RCSD1, RHEB, RPGRIP1L, RRM2, SCARA5, SCN9A, SF3B3, SLC25A32, SLC26A2, SLC39A10, SLC3A2, SLC4A4, SLC7A5, SORCS1, STMN2, SYNE1, TKT, TMEM220, TMIGD1, TNXB, TOMM34, TRPM6, UTP4, WDR3, YARS1, YWHAG

Column: 12885_2019_6180_MOESM4_ESM.xlsx-TC19000279_hg_1-UCA1-Unnamed_1
Caption: overlap between the mRNA targets of the selected lncRNAs (Fig. 5 , Additional file **4**)  Additional file 4 : Table S3. lncRNA-mRNA co-expression network data, GO analysis
Genes (96): ABCA8, ABI3BP, ADAMTSL1, AMT, ANK3, ANKRD22, BEST2, C6orf62, C7, CAPN13, CARHSP1, CDH3, CEMIP, CLEC10A, CLIC1, CNTN1, COQ8A, CRY2, CXCL3, DDIT4, DIAPH1, DNAJC27, DNASE1L3, DUOXA2, E2F3, EPC1, EPHA1, EPHA2, ERO1A, EXPH5, FAM149A, FASN, FMO5, FNBP1, FOLR2, GALNT12, GFRA1, GSK3B, GUCA2A, HBS1L, HMGA1, IFNGR1, KPNA1, KPNA4, LDHA, LDLR, LRP8, MACROD2, MAMDC2, MET, MMP1, MPND, MT1F, MUSK, NMD3, NRXN1, PDE4DIP, PDIA4, PDK2, PEDS1, PFKFB3, PHYHD1, PLXNA1, POLR3G, PRIMPOL, PRRG1, PTPN12, PXMP2, RASGRF2, RCAN2, RHOB, RNF8, RUVBL1, SCN7A, SCN9A, SDCBP, SGSM1, SLC39A5, SLC7A11, STARD9, STMN2, SYT10, TAPT1, TEAD1, TIAM1, TNS4, TPM4, TRIM59, TRMT9B, UBE2H, WDR45B, WNK2, YWHAG, ZBTB37, ZNF709, ZYX

Column: 12885_2019_6180_MOESM4_ESM.xlsx-TC19002012_hg_1-UCA1-Unnamed_1
Caption: overlap between the mRNA targets of the selected lncRNAs (Fig. 5 , Additional file **4**)  Additional file 4 : Table S3. lncRNA-mRNA co-expression network data, GO analysis
Genes (96): ABCA8, ABI3BP, ADAMTSL1, AMT, ANK3, ANKRD22, BEST2, C6orf62, C7, CAPN13, CARHSP1, CCND1, CDH3, CEMIP, CLEC10A, CLIC1, CNTN1, COQ8A, CRY2, CXCL3, DDIT4, DIAPH1, DNAJC27, DNASE1L3, DUOXA2, E2F3, ENDOD1, EPC1, EPHA1, EPHA2, ERO1A, EXPH5, FAM149A, FASN, FMO5, FNBP1, FOLR2, GALNT12, GRHL3, GSK3B, GUCA2A, HBS1L, HMGA1, IFNGR1, KDM1B, KPNA1, KPNA4, LDHA, LDLR, LRP8, MACROD2, MAMDC2, MET, MPND, MT1F, MUSK, NAA50, NMD3, NRXN1, PDE4DIP, PDIA4, PDK2, PEDS1, PHYHD1, PLS3, PLXNA1, POLR3G, PRDX1, PRIMPOL, PTPN12, PXMP2, RCAN2, RUVBL1, SCN7A, SDCBP, SETBP1, SGSM1, SLC39A5, SLC7A11, STMN2, SYT10, TAPT1, TEAD1, TIAM1, TNS4, TPM4, TRIM59, TRMT9B, TSPAN7, UBE2H, WDR45B, WNK2, YWHAG, ZBTB37, ZNF471, ZYX
